Source: Rummagene, which extracts columns of genes from supplementary tables. Genes are given as human symbols even where the study used another organism, and not in the table's order.

Genes (11): DCN, KERA, THBS4, MAMDC2, COL6A3, ATR, ARRDC1, DPT, COL6A1, TGFBI, LUM
Column: IOVS-17-22759-s02.xls-2xLFvs2xHF-Unnamed_30
Caption: the fold change values. Proteomics results for all differential level candidates are listed in **Supplementary Table S2**  Click here for additional data file

Genes (8): DPT, COL6A1, COL6A3, TGFBI, KERA, THBS4, LUM, DCN
Column: IOVS-17-22759-s02.xls-2xLFvs2xHF-Unnamed_51
Caption: the fold change values. Proteomics results for all differential level candidates are listed in **Supplementary Table S2**  Click here for additional data file

Genes (301): UQCRC2, IDH2, KALRN, SLC25A3, MGST3, SGCB, TMED4, SLC25A12, COX7A2L, ECI2, OXCT1, VDAC2, ABHD10, COL6A1, VAMP2, DNM1L, MGP, GNG7, BMP5, AKR1B10, LDB3, ITPKB, GNAO1, SURF1, SUCLG1, NDUFB4, CRAT, ALDH2, GLB1, HSDL1, CDS2, ATP1A2, ATP1B1, NIPSNAP2, VDAC1, ITGA7, YBX1, COX7A2, SLMAP, NDUFV1, CAPG, HADH, CRELD1, GLUD1, MAOA, ACOT13, ACHE, AUH, CDIPT, CHCHD2, GCDH, CHRM3, CKMT2, HIBCH, NDUFS8, ANXA3, SGCD, LMO7, PPP1CB, ALDH1A1, SSPN, SFXN4, ATR, MMP2, CISD1, IDH3B, NID2, ATP1A3, DNM1, PPA2, NDUFS1, ATP5F1A, HADHB, ATP5MG, SYN1, CKM, SLC25A11, CKMT1A, COX4I1, UQCRH, MMP10, MYLK, LMOD1, FKBP11, ACADSB, IRAG1, ATP5PO, SH3PXD2B, AKR1C3, ARHGAP1, PALM, TMEM35A, SNAP25, AGK, PAPPA, SUCLG2, BDH1, CPT1B, SAMHD1, PHB2, HTRA1, ABAT, FILIP1L, NDUFV2, GHITM, FERMT2, OPA1, ETFA, GLRX5, COL6A3, NDUFAF4, CYB5R1, SOD3, PCCB, MMP3, COLQ, EHD1, RDH14, BCKDHA, CFH, RAB3A, IDH3A, PPP1R12A, MAMDC2, DCN, KERA, SYNM, SLC25A5, ATP2A1, TNN, MCAM, CRABP2, NDUFB9, ATP5F1C, G6PD, CAMK2G, SERPINF1, SDHA, LIMA1, SLC18A3, COX20, SDHB, OGDH, NADK2, SCCPDH, NDUFB6, VSNL1, BCAT2, ETFDH, SDR39U1, PLIN3, CA3, PPP1R12C, LRPPRC, ATP5PB, TYMP, IDH3G, NDUFB7, TMEM109, CLYBL, ASS1, THBS4, CTSG, HMGA1, TUBB2A, INPP5A, KANK2, SCN7A, LUM, NCAM2, HK1, NDUFB11, ECI1, UQCR10, MYH11, CYB5R3, ATP5ME, SUCLA2, PTN, NDUFS7, UQCRFS1, TIMP1, NDUFA5, NDUFB1, ACADM, THBS1, CYC1, CS, PYGM, IVD, PPP6C, PLCB4, ABCA8, COXFA4, NDUFB2, NNT, YAP1, ATG9B, DYSF, NDUFB3, HSD17B8, HADHA, NDUFA10, SYNGR3, MRPS10, MTX2, HACL2, BAX, COQ7, VWA5A, ATP5MF, SYN2, CKB, UQCRB, DNAJC13, RAP1A, NDUFC2, TGFBI, MT-CO2, GNA11, NDUFB5, PHB1, ATP5F1B, BPHL, STX1B, RENBP, RRAS, SAMM50, MTARC2, SPRR1B, FHL2, CBR4, RHOT2, ME3, RTN4IP1, DMD, COL2A1, IKBIP, ALDH4A1, FH, SYP, PLD3, DPT, NDUFA11, MTX1, PLP1, COX7A1, COX7C, PTPN1, FKBP10, SSC5D, ITPR1, PDHA1, MPZ, TFRC, TNS1, VAMP1, HSPA12A, ACO2, PRKG1, DSTN, PDHX, MPC1, SYNPO2, PDHB, SPON1, CACNA2D1, NIPSNAP1, MDK, MBP, BCAM, ACADS, LTBP2, VDAC3, ACAT1, TUBB4A, PRUNE2, TTC7B, UQCRC1, BCKDHB, ACAD9, NDUFS2, ECHS1, UQCRQ, NID1, DAG1, NDUFA9, MDH2, DLAT, ILK, COX8A, SLC25A4, NDUFB10, C4B, COX5A, L1CAM, ATP2A2, HEBP1, PRPH, ARRDC1, TMT1A
Column: IOVS-17-22759-s02.xls-Table_S2_AllProteomicsDataAnnot-Unnamed_19
Caption: the fold change values. Proteomics results for all differential level candidates are listed in **Supplementary Table S2**  Click here for additional data file

Paper: PMC5770183
